Paper: PMC6283860
Gene lists read by software from the paper's tables and supplementary files (Rummagene). Names were converted to human gene symbols, whatever the organism studied; row order is not kept.

Column: 41380_2017_2_MOESM5_ESM.docx-0-Gene_Symbol
Caption: exposure to early life trauma (see Methods for sociodemographic and clinical information), we identified 2**5**  Supplementary Table 5
Genes (220): SPIN2B, TAS2R46, PLA2G4A, CGB1, TMEM204, NUP155, MAL, MYO1D, PUDP, P2RX1, RNF157, UCMA, PTGDR2, TRABD2A, CSF2RA, PRPS1, TAS2R19, IL6ST, JAML, SNCG, PALB2, OPA1, PLPP1, ARRDC4, HIVEP2, TGFB1, SACK1E, FOXO1, ARHGAP5, PIGN, BLMH, GTPBP8, TRIB2, CLEC4E, CSH1, ITGA6, TNFSF4, APPL1, TAS2R31, CXCL16, OR1E2, LEMD3, FUS, CENPV, CPA3, IARS1, GSTA1, MLH3, NAT10, PSORS1C1, SH2D3A, SLC35D2, MOB1B, RAB6C, TAS2R41, KLC1, CENPP, ADPRM, RASGRF2, MTR, KRT33B, GCSAM, ADORA3, OR5I1, TMEM176A, ZNF134, TMEM263, SMU1, THAP2, ENTPD4, LDLRAP1, NABP1, ZNF850, DBF4, ANKRD28, PGAP1, ARID5B, HCK, TGFBI, THUMPD1, PLCG1, EIF5, SNX16, FBXO32, HRH2, UPK3BL1, ANKRD26, FAM151B, SCN10A, EPHA4, HS3ST3B1, HGFAC, A2M, ENKUR, LY6G6C, SEPSECS, FZD10, DYRK2, RASA2, AGMAT, TMEM87B, ANKRD10, ZXDA, RPRD1A, ERN1, ZMYND19, PRKCA, AKTIP, NSUN4, CD300LF, C19orf38, ABCB8, S100A9, HSPB1, SIGLEC9, LCE3A, PLGLB2, UBIAD1, METTL16, NBEA, LIN54, NDUFAF8, TAS2R50, SLC39A9, HDGFL3, BCL9, UGCG, MACO1, GRAP, NUP153, ELP1, TMEM245, GLO1, ZNF630, ANKH, CYB5A, INTS2, CCR3, TPRG1L, DAAM1, RCAN3, GLG1, CAMK4, LEF1, NAP1L4, NKRF, F2RL2, TTPAL, CCR4, TRAF1, HSP90AB1, ZNF814, TSPYL2, KDSR, LRRN3, FBXO9, APOBEC3A, GRAPL, PCED1B, INTS14, SAMD12, NEMP1, TGFB1I1, NUTM2F, HSF2, FAM20C, SLC24A3, F8A1, SIRPD, CEP57, HMCES, SERINC5, HAPLN3, OLIG2, CD300C, KCNA10, RSBN1, WDR6, PDP2, LY6G6F, CA1, BCL2, IER3IP1, SEC31B, ISOC1, GPR15, CD68, PILRA, PLGLB1, SYNJ2, AP3M2, DOCK9, CLDN9, NDUFS1, ZNF468, VSIG1, CARF, SAPCD1, TBC1D15, SLC9A6, TMEM144, PAQR8, RIMOC1, CD40LG, RHOH, GCNT4, LARP4, TAS2R20, ETNK1, RGPD3, PIK3C2B, MTX3, COX6A2, GPRIN3, ALG8, PRKDC, ACTR1B, ELK4, DAPL1, PDE12

Column: 41380_2017_2_MOESM1_ESM.docx-0-Gene_Symbol
Caption: to PNS. We analyzed the entire transcriptome and we found a significant modulation of 9**1**  Supplementary Table 1
Genes (857): WNT2, CNP, KCNH5, EPHA6, CHST9, GPR161, TMOD1, TTL, BCL11B, ZDHHC22, CNTN4, SMPDL3B, PTK2B, ZIC1, SVEP1, CAMK1, OLFML2A, SLC9A2, BCAS1, CLDN1, STMN1, B3GALT5, PRRG3, SYT13, CAMK2D, SMPD2, FXYD6, APOC1, ISOC1, ALAS2, GNG13, FAT4, CDHR4, PAK5, CPNE5, PHLDA1, SHC3, ENKUR, SEL1L3, FTL, ITPA, STAC2, ITGA4, TSHZ3, PFKP, GSTM2, LPL, GP1BB, ATG4C, FAM131B, PROX1, CLGN, KLF10, KCTD8, CPNE9, CX3CL1, OSBPL3, PTPRM, SCCPDH, CPNE8, REM2, EFNB3, ANLN, DCK, ARHGEF25, FRMD4B, PLEKHG1, ZBTB20, GALNT13, SFRP1, ORAI2, DOC2A, KCNK1, FABP7, POLR2F, BCL9, PLXND1, DCLK2, ALDH1A2, EXPH5, MRAP2, GJC3, P4HA3, POSTN, NHLH1, PMEPA1, SLC22A8, TTC9B, SCN3B, CACNG3, CDO1, ITGA11, NXPE3, PLEKHG5, PTPRT, SLC13A4, CXCL16, KIT, SNRPD2, MGAT5B, GALNT6, HYCC1, ELOVL1, SLC2A9, GPR37, LGALS1, EGR3, SCN1A, CRIP2, DUSP14, VAV3, FABP3, DACT2, LEF1, GPR22, FBLN1, CLSTN2, PARD3, TM6SF1, INHBA, PWWP2B, ZFPM2, DNAJC21, MYRF, LPAR1, CDK5R2, WNT10A, ARPP19, CDH9, IFITM2, TBKBP1, FOXO1, LONRF3, PCDH10, NUMB, BMPER, GRAMD4, PCDH7, NECAB3, ISYNA1, LIN54, AHCYL2, HMGCS2, MAPK11, FAH, GREM2, KCNH4, STAC, SIAE, CRHR1, TRIL, NALF2, TRPC4, PLCB4, RIMS3, KLK6, TLE1, TNFRSF11A, ARPP21, CST6, GLT8D2, TPTE, HOMER3, LYZL4, JUNB, NPY2R, TPBG, MAGI3, SOWAHB, DGKA, CACNB4, PLEKHO1, CORO2A, CACNA1H, HTR5A, SLC29A4, TRPC5, DPH1, PITPNM3, TF, ANKRD13D, NEK7, TMEM74, NNAT, LIMK1, PPFIA4, KCNH7, STK26, OPALIN, FOS, DAP, PCSK1N, GRM1, RPH3A, MBP, IL1RAPL2, PIK3C2B, FOXP2, HCN4, SNTB1, VWA3A, LHFPL6, DDIT4L, CDH7, ESRRG, FBXO32, FRMD3, BLOC1S2, FILIP1, CRLF1, SH3BP5, WNT4, MAP7, ANGPTL2, BHLHE22, STARD8, PLPPR1, FAT3, MIDN, UCP2, LPAR4, SCRG1, TPX2, NDP, IP6K2, GNG7, RAMP3, SH3BP4, SOCS2, UNC5D, AGT, HNRNPA3, CLMN, NDN, TIMP3, RASSF5, SLC13A3, STAT5B, STAT4, GGH, EMD, MAL, FUT9, TYRO3, TMCC3, NTM, DPF3, OLFML3, KNDC1, BSPRY, EML5, SGK1, TMEM132A, KCNH3, TIPE3, MEF2C, ZFHX4, HSPB6, NTNG1, POU3F2, ADRB1, CLIC5, FNBP1L, SORBS2, GPR153, VSTM2B, DEXI, HS3ST2, LRRC23, VWC2L, LATS2, ARHGAP12, MTCL1, IL16, PSMB6, GPR3, RAVER2, LRRC17, IGSF21, MN1, FKBP9, SLC35F4, CD200R1, SYTL5, COL1A2, DGAT2, KCNJ13, DGKG, OTOF, LYNX1, ANTXR1, RBMS1, PIEZO2, IPCEF1, RILPL1, SLC4A7, ANXA5, ACVR1C, ASPHD2, EFNB2, TSPAN18, TBC1D16, GUCY1B1, TNFRSF11B, HS3ST5, EMX2, ASAH2, KCNK9, NRG1, IGF2, SLC24A3, PRCP, EGR2, SLC41A2, FHDC1, PDP1, CHRNA4, KCNG2, OPN3, PERP, EFNB1, MAS1, RERG, KCNK4, MAN2A1, CDC40, MARK1, FGFR1, EFHD2, GRB10, ZEB2, EMP1, SEMA3F, SEC11C, SERPING1, PPIF, CCDC85A, RNF217, AEBP1, NECAB2, RPL36, CRHBP, KIF1C, ZIC2, RND1, KCNJ9, PTGDS, KCNV1, LRRC8C, EPHX4, DPP10, LASP1, PLA2G4E, TTR, RFX3, DPT, STX1A, LPCAT4, CXCL13, CCDC42, WDFY2, DOC2B, GALNT18, PENK, TBR1, EPM2A, HAPLN2, FBXO34, LMO4, SGCZ, ERC1, EPHA7, GPC4, MDGA1, DHRS3, GYG1, ELAVL4, GABRG3, NRP2, CXCR1, PGAP1, RFFL, XKR8, EPHA3, MOBP, CHRM2, HIVEP1, DCC, F2RL2, ZDHHC8, BMP7, WFS1, NETO2, SMOC1, LMO1, PPFIBP1, IL17RA, BEND6, RGS14, OLFM2, DCLK3, EFCAB6, CDH12, FLRT1, MYO1D, CPNE6, MYO16, ATRNL1, GABRB2, CPNE7, DYNLT5, SATB2, SHISA3, NT5E, RANBP3L, PBLD, LHX9, LIN7A, TIMP1, NR3C2, KCNB2, ADCYAP1, NPY, PDYN, ARHGAP25, HNRNPA2B1, DCTD, OTUD1, PIP4K2C, TBX15, MTMR10, RYR3, NEUROD6, RAB3B, FXYD5, HPCAL1, NUAK1, LDB2, ANXA2, DCAKD, SLC8A3, LRRN1, DNAH9, GRID2, THSD7B, VGF, UGT8, SFRP4, ASAP1, EFNA5, RIMS4, KLF5, CDYL2, C1QL2, SLC6A20, GSG1L, CCK, SLC7A3, HTR4, LCAT, SLC22A6, EPHA4, LCP1, GPR63, KCTD4, BCL2, LYST, IGFBP6, ERBB3, CBR4, CAVIN3, SCG2, ARL4D, LRRC10B, KSR1, VIP, CIT, CRYGD, ETV5, FBN1, FMOD, CDC25B, AP1S1, ARPC5, HMGN5, RFLNB, NEUROD2, TMTC1, PPM1E, EPHB6, ANKRD34C, CABP7, CAMK2N1, IFITM3, ESAM, CBLN2, VIM, NTS, ACER2, NDST4, SERPINF1, NXPH3, PTPRE, TMBIM1, CD74, IGSF9B, BHLHE40, SLCO2A1, KCNG3, ALG3, SPON1, CUX1, CNTN5, SGTB, TNFRSF25, DTX4, SH3RF3, POU3F4, GRIK4, PKP2, GRIA1, ZSWIM5, ENTPD3, TEC, DUSP26, SGPP2, BOK, PRKG2, PPP1R14A, SYN3, PCDHB8, CDH6, TUBA8, ARID5B, FOXO6, CPNE4, NR4A3, KCNS1, MACROH2A2, DOCK11, NR6A1, HTR2A, RORA, SIDT1, SLC39A1, TNNT2, GJD2, CAMK1G, FAM163B, FGF2, SAMD12, THPO, OLFM3, SCUBE1, SLC16A14, WSCD1, GKN2, HTR1A, NPAS4, NOL4, GALNT3, TGFB1I1, PLPP1, TIAM1, FCER1G, NRIP3, ARL15, RGS17, AKAP13, GPR4, GAP43, COBL, TRPS1, PNMA8A, GREB1L, ANXA4, GOLGA7B, CA2, FA2H, ADAMTS3, MEIS2, SHISA5, MYO1B, NLK, NAV3, BMP6, PPL, HPCA, BTBD9, RAPH1, ZFP36, NEUROD1, KIF26B, KCNF1, TBC1D1, ST6GAL2, PLTP, S100A10, BMP3, FIBCD1, ATP1A1, GRIK3, NPAS2, KCTD6, SORCS1, PTPRN2, DNAJB13, ERMN, SLC9A4, HRH3, EGR1, CD3E, PDZRN3, MAML2, RGS4, RASGEF1C, MID1, SPRR1A, CPLX3, S1PR5, FDPS, ARMC2, RXFP1, UNC5C, LZTS1, PTGFRN, RPRM, KCNK3, VAV2, ST18, CACNG8, MCM4, FN1, ACTR3, PAQR7, LIN7C, SMO, MOG, GFRA1, PCDH11X, LAMP5, CYFIP1, KCTD1, EVI2A, BICC1, ADRA1B, PANX1, KCNT1, SPOCK3, DLG1, FMO1, NRP1, ARHGAP39, MYO6, KCNIP2, ZIC3, KCNIP3, CALML4, NR4A1, TCERG1L, RASD2, HERC6, PPIL6, R3HDM2, NMB, MUSTN1, SHISA6, CNTN3, AMIGO2, TACR3, EGLN3, SPATA13, ASS1, PGR, MET, HBB, SLC8A1, CHML, RAMP1, TBX18, GPD1, MYOF, TNRC6B, DRD5, TRIB1, NUPR1, KIAA1217, SERINC5, TRIM66, CD34, MEI1, PRKAR2B, LDLRAP1, GUCY1A1, CD55, NTF3, ENPEP, MPPED1, GHSR, UBE2J1, CNIH2, NPR3, SST, CDH22, EPB41L4A, TMEM163, NR4A2, REEP6, CD82, LRRTM3, ARL2, TAFA2, VASN, CHRM5, NGEF, DENND2B, TANC1, THRB, TSPAN2, IER3, ACVR2B, CYP11B1, ADPRHL1, RNF182, SPATA18, PLAAT1, ITGBL1, SAT2, IER5, GPR88, WIPF3, CACNB2, HAPLN4, NECAP1, LMO2, FOXP1, RSPH10B, MAP3K9, RSPO2, GASK1B, CPXM2, CLEC1A, LY96, S100A11, NKAIN3, PARM1, VANGL2, NRSN1, COLEC12, SOAT1, MYCL, PRKAA1, CDK2AP1, UBTD2, DAB2, ST3GAL1, PLEKHG3, PTPRK, SERTM1, MAGI1, PLK3, OGN, GDF10, TBCB, KLHDC3, TMEM132D, PLPPR4, TGFB1, BGN, EPHB3, ADGRL2, MAN1C1, GRM2, SCN4B, IGFBP2, SEMA3A, CCKBR, FBXL2, ARRDC4, MICAL1, LRRN3, MYT1, CNIH3, SULF1, KCNK2, CYP7B1, PRG4, GRM8, CHIC2, TRPV2, RPS10, AQP1, ARC, HPGD, DUSP1, CCL19, NT5DC3, KLK8, LHFPL3, SSTR1, BEX4, PLA2G7, ABCD2, NUDT4, SLC2A12, HHIP, TPD52L1, LINGO1, PKIG, SIPA1L3, SLC4A11, CABP1, GRHL1, A2M, FHL2, PRR16, BNC2, HSF2, PCDH19, OSBPL10, CPM, PPM1L, ANKDD1A, FLRT2, ARHGAP32, CCDC134, COL1A1, EGR4, GALNT17, TMEM196, GABRA3, HECW1, ADPGK, EPHA8, TAGLN2, GRM4, CABLES1, SEMA3E, GPR155, SRGAP1, NAA38, SSTR4, SLC6A13, CORO6, GFRA2, PRKG1, PCDH20, GABRA5, DPYD, ATP2B4, RGS6, FRMD6, CBLN4, TOX, SEMA5A, WLS, TP53I11

Column: 41380_2017_2_MOESM3_ESM.docx-0-Gene_Symbol
Caption: by PNS (see Methods). These analyses identified 528 significant genes, presented in Supplementary Table **3**  Supplementary Table 3
Genes (516): CBR4, LIN7A, PCDHB8, NPAS4, PLTP, LPCAT4, KCNH3, WNT2, ACTR3, A2M, PRKG1, CPM, ZIC1, NR4A3, GASK1B, KCNK9, LIN54, KCNH4, PKIG, NUPR1, EPHA6, GRM4, OLFML2A, CDK5R2, KCNK3, UGT8, TGFB1, GRIK3, TRIL, LRRTM3, FXYD6, GUCY1A1, WNT4, EPHB6, MYO16, MCM4, ASAP1, TNFRSF11A, SLC35F4, ST18, ISOC1, CYP11B1, SNRPD2, FOXP1, GYG1, MN1, PIP4K2C, TBC1D16, PARM1, SPOCK3, SLC6A20, DNAJC21, MEI1, STK26, PTK2B, LYNX1, DPP10, NEUROD2, BSPRY, DCLK2, EPB41L4A, ZSWIM5, ANKRD13D, POU3F2, NEUROD6, TRPS1, DUSP26, CDC40, PRKAR2B, DGKA, NTF3, GRM2, AKAP13, PDZRN3, NGEF, ALDH1A2, STX1A, TPX2, FOS, NRG1, S100A10, GALNT13, CHIC2, FA2H, OPALIN, MICAL1, ANTXR1, ATG4C, LPL, AQP1, CXCL16, HRH3, TGFB1I1, MET, FCER1G, EPHA8, UBE2J1, DLG1, LATS2, CAVIN3, PTGDS, PPIF, LHX9, NUMB, MUSTN1, RAB3B, COLEC12, TRPV2, LAMP5, GAP43, LPAR1, KIT, RGS17, ITGBL1, TMEM74, VANGL2, CDYL2, EGLN3, ADPRHL1, TSPAN18, AP1S1, PLCB4, ARID5B, TOX, NEK7, PGR, CLDN1, TNFRSF25, ASS1, CYP26B1, SYN3, LONRF3, ITGA11, SOCS2, BCAS1, BMP7, CACNA1H, LYZL4, RIMS3, CDHR4, DAB2, POLR2F, GPD1, MEIS2, DUSP1, ANKRD34C, FBLN1, NR4A2, FBXO32, EVI2A, S1PR5, NPY2R, LIN7C, DUSP14, DTX4, KCNG2, MAP3K9, GNG7, HHIP, ACVR1C, PRKG2, NAA38, MDGA1, IL16, RXFP1, RGS4, HSF2, MAML2, SLC24A3, MRAP2, NT5DC3, BCL11B, NDN, CCDC42, DCC, GRM1, GPR4, MACROH2A2, KCNK2, MYT1, SIAE, STAC, ERBB3, SMPD2, FBN1, MOG, MPPED1, PIEZO2, PTGFRN, IL1RAPL2, EGR1, RBMS1, PCDH19, SORBS2, CD82, FBXL2, MAGI3, HMGCS2, ANXA2, SMPDL3B, CBLN2, PAK5, KIF1C, NTS, KCNS1, CABP1, RND1, TSHZ3, FAH, KIAA1217, SVEP1, CCKBR, CCDC134, ERMN, LY96, NPY, MARK1, LMO1, HOMER3, ATP1A1, STAT4, OLFM3, SLC41A2, LDLRAP1, ITPA, FXYD5, FRMD6, SNTB1, PPM1L, SYTL5, DCLK3, SYT13, CLMN, ORAI2, NTNG1, PAQR7, NEUROD1, PLA2G7, FN1, BHLHE40, DPYD, KCTD4, CCK, MYO1D, SCUBE1, RGS14, HTR5A, PLPP1, PLEKHG1, LGALS1, IFITM3, ACER2, HAPLN4, CXCL13, LMO2, NLK, FNBP1L, CDH12, PIK3C2B, ASPHD2, EML5, PITPNM3, VGF, CHRM5, PANX1, EPM2A, NRP1, IPCEF1, ARPP21, FRMD4B, NKAIN3, NTM, NXPH3, BMPER, GDF10, IGSF21, CX3CL1, CIT, NMB, NUDT4, MYRF, EMX2, PSMB6, LZTS1, TMOD1, NHLH1, RAB8B, MAP7, TNFRSF11B, DPT, ADAMTS3, ARL2, CD34, FLRT2, ASAH2, CNTN3, CRHR1, CDK2AP1, IER3, NECAB2, VIM, ADRB1, SIDT1, BEND6, C1QL2, ARL15, ARPP19, COL1A1, ARPC5, IGFBP2, GP1BB, MGAT5B, CALML4, POU3F4, NR6A1, TRPC4, NETO2, ZEB2, CRLF1, GHSR, WDFY2, IER5, TIMP1, TP53I11, SCG2, HTR4, GABRA5, TTC9B, NR4A1, PWWP2B, IGSF9B, CACNB4, SERTM1, EFHD2, IL17RA, TPTE, RASD2, LHFPL6, TTL, MAPK11, KCNH7, CACNG3, SEMA3A, FHDC1, PCSK1N, KCNJ13, NUAK1, RAVER2, IGFBP6, DPH1, RIMS4, ADGRL2, NPAS2, KCNJ9, PLK3, PROX1, PPP1R14A, DEXI, SOAT1, UBTD2, KNDC1, THSD7B, GRB10, WNT10A, UCP2, RGS6, APOC1, DPF3, GRID2, CNTN4, AMIGO2, GLT8D2, MEF2C, TRIB1, TANC1, ARRDC4, SGTB, BEX4, ESRRG, CDH7, CAMK2N1, NDST4, FKBP9, CD200R1, CHRM2, ALG3, MAGI1, CRHBP, TSPAN2, RAMP1, BCL2, FABP3, HSPB6, KCTD1, FMOD, CLIC5, HBB, CDC25B, S100A11, SLC13A3, PMEPA1, SORCS1, HPCAL1, ELOVL1, OTUD1, BHLHE22, PRKAA1, HTR1A, GPR88, MAN1C1, LRRN3, ATP2B4, CXCR1, F2RL2, IGF2, HNRNPA2B1, BOK, PTPRN2, PRCP, SPON1, EFNA5, EPHA4, LRRC10B, SCCPDH, CPNE9, VWA3A, GRIK4, HIVEP1, EXPH5, ARL4D, PHLDA1, ELAVL4, SGK1, PDP1, AHCYL2, IP6K2, MTMR10, MYOF, ENPP6, MYCL, ISYNA1, MBP, KCNIP2, MAL, ETV5, GFRA2, PLEKHG5, KCNB2, HYCC1, CNIH3, PLEKHG3, ARHGAP12, NALF2, FOXO1, PGAP1, GRM8, CCL19, FUT9, SERPINF1, ABCD2, ZFHX4, ITGA4, GRIA1, TM6SF1, CBLN4, SGPP2, DHRS3, SAMD12, ADCYAP1, SLC4A7, RAPH1, REEP6, ENPEP, STAT5B, NOL4, FABP7, WLS, SERINC5, CAMK1, NRIP3, RFX3, BCL9, FGF2, STMN1, BMP6, PPM1E, AEBP1, FAT3, NRSN1, LEF1, PENK, LRRN1, GREB1L, MOBP, CA2, ARC, ATRNL1, ANXA5, CHST9, LCAT, CCDC85A, PRG4, NR3C2, BMP3, GPR22, NNAT, SAT2, PTPRK, B3GALT5, LDB2, GABRB2, FHL2, ARHGEF25, PERP, DOC2A, INHBA

Column: 41380_2017_2_MOESM7_ESM.docx-0-Unnamed_0
Caption: and Post-GPI Attachment to Proteins 1 (PGAP1). These genes are presented in Supplementary Table **7**  Supplementary Table 7
Genes (22): FOXO1, LIN54, BCL9, LRRN3, HSF2, EPHA4, PIK3C2B, LEF1, TGFB1, ISOC1, LDLRAP1, ARRDC4, SLC24A3, PGAP1, MYO1D, PLPP1, A2M, FBXO32, SAMD12, SERINC5, ARID5B, BCL2
